Gene lists read by software from the paper's tables and supplementary files (Rummagene). Names were converted to human gene symbols, whatever the organism studied; row order is not kept.

Genes (9): ANXA1, GSTM1, TIMP1, HGF, SPART, FDFT1, UACA, SSX2IP, ACTN3
Column: ijms-23-00535.nxml--Unnamed_0
Caption: regulated at the protein level. The differential RNA and protein levels are summarized in **Table 8**  Common differentially abundant genes at the RNA and protein levels in RBPMS SG2 vs. EV clonesANXA1FDFT1TIMP1SSX2IPSPARTCBS/CBSLGSTM1HGFUACAACTN3

Genes (19): KIF2C, CCDC90B, ARRB2, ORC3, ARRB1, ERO1A, FSCN1, STXBP2, RRM2B, GSTM1, CPT1A, RRM2, GARS1, RECQL, RAB27A, FLNA, HGF, GSTM4, PABPC4L
Column: ijms-23-00535.nxml--Unnamed_1

Paper: PMC8745614
